Paper: PMC8383365
Source: Rummagene, which extracts columns of genes from supplementary tables. Genes are given as human symbols even where the study used another organism, and not in the table's order.

Column: 13046_2021_Article_2065.nxml--Cancer_line_model_tissue
Caption: components are, as one would expect, abnormally and differentially expressed across different cancers (Table **2**)  Expression of select pyroptotic components in cancers and their associated consequence(s)GSDMBDecreasedDecreased*IncreasedGSDMCGSDMAIncreased*Caspase-1AIM2GSDMDNLRP1
Genes (6): AIM2, GSDMB, GSDMC, GSDMD, GSDME, NLRP1

Column: 13046_2021_Article_2065.nxml--Pyroptotic_component
Genes (6): AIM2, GSDMA, GSDMB, GSDMC, GSDMD, NLRP1
